Paper: PMC3823038
Source: Rummagene, which extracts columns of genes from supplementary tables. Genes are given as human symbols even where the study used another organism, and not in the table's order.

Column: jcmm0013-0087.nxml--Unnamed_0
Caption: ingestion, are not specific for the endothelial lineage, but also characterize haematopoietic lineage cells (**Table 2**)  Immunophenotype of haematopoietic cells and endothelial cellsCD14CD31 (PECAM-1)CD34CD38CD43CD44CD45CD54 (ICAM-1)CD90CD105 (Endoglin)CD106 (VCAM-1)CD117 (C-kit)CD133CD143CD146 (MUC-18)CD164VEGFR-2Tie-2VE-Cadherin (CD144)
Genes (10): ACE, CD14, CD164, CD34, CD38, CD44, PROM1, PTPRC, SPN, THY1
